Paper: PMC12053654
Gene lists read by software from the paper's tables and supplementary files (Rummagene). Names were converted to human gene symbols, whatever the organism studied; row order is not kept.

Column: mmc2.xlsx-Annotation-197_genes_from_mouse_analysis
Genes (180): FLOT1 PMVK CHST11 TUBA1C HDAC9 CRTAC1 NDUFS2 ANAPC2 ANXA2 LRRC20 LSM1 TUBA1A RBBP6 RGS2 LHPP SNTA1 MTMR4 CSE1L METTL16 RIF1 UFSP2 SMPDL3A ANKRD29 ARL4A SLTM COL6A1 TRARG1 MAN1B1 GAMT LHFPL2 SFRP4 PAMR1 CERCAM HOXA5 DNAJB6 SPATA6 RNASEL DIS3 SLC25A38 MOGAT2 PALMD METTL6 LARP1 DHRS3 NCBP1 HSPA9 MRGBP TPRG1L RTN2 PHF8 METRN SERPINF1 EPS15 MTURN ANKRD39 C1QBP COL18A1 PHB2 PPP1CC S100A11 SLC66A3 ITIH5 TSC22D4 VGLL3 HAPLN3 PGM2L1 PRELP RARRES1 EYA2 SPG11 AKAP7 TRIM67 CAVIN1 MICU2 SNAPIN ADAP2 MAN2B2 INTS4 MYL12B TADA2B NFIL3 POLE4 PMEPA1 DNAJB9 AACS MAP1LC3A KIDINS220 MYCBP2 SLC6A13 LDLRAD4 BAG4 CAMK1 CAVIN3 TPCN1 EMG1 GPC1 PPFIA3 AP1S1 FADS3 LGALS1 TRAIP PCOLCE2 CPT1A SLC22A3 ANXA1 SLC25A34 PRR32 AATF IRS1 ATRNL1 EHHADH SFXN2 PPP1R1A VIM LEO1 IAH1 DYNC2I2 CLP1 PRKAG3 ZFYVE28 ULK2 HEBP1 NAA25 ITSN1 UBQLN2 AHNAK PCBP1 GLUL DGAT1 SPTBN1 FXN ARHGEF6 PINX1 ADK PPP1R15B RAP1GAP2 CSTF1 TMEM45B SLC27A1 REEP5 COL6A2 ATAD3A SLC13A4 STIM2 GDE1 JTB PID1 PDSS1 RSU1 STAT6 NUP54 PLCE1 CPA2 SFRP5 C1QTNF1 RRS1 HTRA3 CLSTN3 RAB29 NT5DC1 STAMBPL1 MDFIC TST MAN2B1 DNAJC25 GUCD1 SIK3 GPX7 SLC48A1 DUOXA1 MRPL47 SULF2 SYNPO2 PAM BRWD1 TUBG2 HIP1 UBLCP1 TLN2 LCMT2

Column: mmc2.xlsx-Annotation-143_genes_from_human_mouse_mint_plsda_analysis
Genes (143): HDAC9 METRN JTB SPATA6 NDUFS2 PMVK CAMK1 PGM2L1 S100A11 KIDINS220 PDSS1 EPS15 TRAIP SLC25A38 INTS4 PID1 GPC1 CLP1 SYNPO2 SFXN2 PPFIA3 ITIH5 STIM2 ARL4A SLC25A34 RGS2 PMEPA1 PLCE1 GDE1 RBBP6 PCOLCE2 PHB2 IAH1 CPA2 LEO1 LHFPL2 C1QBP ANXA2 PPP1R15B ADAP2 ATAD3A PPP1R1A SMPDL3A SLC6A13 NCBP1 GLUL HOXA5 EYA2 PINX1 DIS3 EMG1 LSM1 MAN2B1 DNAJB6 ANXA1 VIM MAN2B2 UFSP2 HTRA3 SFRP4 NUP54 UBLCP1 PPP1CC SNAPIN MDFIC ARHGEF6 SULF2 RNASEL BAG4 SNTA1 LHPP FADS3 PCBP1 NT5DC1 ADK CSTF1 POLE4 GAMT FXN TLN2 CPT1A TST ANKRD39 PRELP HIP1 RSU1 MAN1B1 RRS1 SERPINF1 NFIL3 METTL16 ULK2 LCMT2 MAP1LC3A AACS CERCAM SLC22A3 STAT6 LRRC20 SLTM SPTBN1 DNAJB9 MTMR4 COL6A2 BRWD1 IRS1 HSPA9 TRIM67 FLOT1 ANAPC2 PAM AATF ANKRD29 GPX7 AHNAK COL18A1 HEBP1 TUBA1A CSE1L MYCBP2 LARP1 RTN2 COL6A1 TPCN1 STAMBPL1 TSC22D4 DHRS3 SIK3 C1QTNF1 LGALS1 RARRES1 PHF8 REEP5 ITSN1 SLC27A1 VGLL3 PALMD PAMR1 UBQLN2 AP1S1 SPG11 EHHADH DGAT1

Column: mmc2.xlsx-Annotation-109_genes_from_mint_splsda_analysis
Genes (109): MDFIC GPX7 HTRA3 C1QTNF1 STAT6 JTB PRELP PMEPA1 PPP1CC RBBP6 NFIL3 NUP54 MAP1LC3A ANKRD29 DGAT1 UBLCP1 SNTA1 LSM1 AATF AACS COL6A2 PALMD CSE1L PPFIA3 STIM2 EYA2 MAN2B1 LRRC20 PDSS1 DNAJB9 LCMT2 EPS15 FADS3 ARL4A METRN SFXN2 LEO1 TUBA1A HOXA5 PAMR1 BAG4 PID1 RARRES1 DIS3 HIP1 SYNPO2 ANXA1 IRS1 FLOT1 RSU1 PCOLCE2 IAH1 SIK3 REEP5 VGLL3 NDUFS2 PGM2L1 ANKRD39 INTS4 EMG1 AHNAK TST GDE1 METTL16 ITIH5 NCBP1 PLCE1 CERCAM MAN1B1 ARHGEF6 GLUL MAN2B2 GPC1 SPATA6 MTMR4 FXN TPCN1 PPP1R15B SLC25A34 HEBP1 RTN2 SLTM CPT1A SULF2 ATAD3A PCBP1 CSTF1 ANXA2 LARP1 S100A11 LHFPL2 SLC25A38 HSPA9 LGALS1 COL18A1 SMPDL3A AP1S1 SFRP4 BRWD1 NT5DC1 SLC27A1 ADAP2 SERPINF1 EHHADH PHB2 PAM COL6A1 RNASEL PPP1R1A
